Paper: PMC7363745
Source: Rummagene, which extracts columns of genes from supplementary tables. Genes are given as human symbols even where the study used another organism, and not in the table's order.

Column: mmc2.xlsx-downregulated-Ensembl_ID
Caption: consistently upregulated and 56 were downregulated. The list of DE genes is shown in **Table S3**  Table S3. List of DE Genes from D150 RNA-Seq Analyses, Related to Figure 2
Genes (44): PPP2R2C, NSG2, GPC3, HOXB7, SETBP1, NTN1, ELAVL3, HOXB9, PEA15, DDR2, ETV1, HOXC4, ALPL, PRKCH, APOC1, PLD4, CBLN1, HOXB4, EEF1A2, DPYSL2, NMNAT2, PCDHGB7, CPNE3, ASS1, NRP2, GSG1, KIF5A, SDC3, SYTL4, SEPTIN3, EPHA4, L1CAM, HOXB2, NPTXR, DCX, CADM3, INHBE, HOXB3, RAB37, PIK3R1, CABLES1, TDRD7, ABCA1, RP2

Column: mmc2.xlsx-downregulated-SYMBOL
Caption: consistently upregulated and 56 were downregulated. The list of DE genes is shown in **Table S3**  Table S3. List of DE Genes from D150 RNA-Seq Analyses, Related to Figure 2
Genes (47): SDC3, NSG2, RAB37, PCDHGB7, SYTL4, HOXB9, NMNAT2, NRP2, EPHA4, HOXB3, EEF1A2, PPP2R2C, RP2, HOXB4, HOXC4, ELAVL3, HOXB2, CABLES1, GSG1, PLD4, CPNE3, GPC3, SETBP1, TDRD7, ETV1, DPYSL2, KIF5A, ASS1, ALPL, INHBE, ABCA1, DDR2, PEA15, HOXB7, DCX, SEPTIN3, PIK3R1, LDHA, MT-ATP8, CADM3, NTN1, PRKCH, CBLN1, L1CAM, PEG3, NPTXR, APOC1

Column: mmc2.xlsx-upregulated-Ensembl_ID; mmc2.xlsx-upregulated-SYMBOL
Caption: consistently upregulated and 56 were downregulated. The list of DE genes is shown in **Table S3**  Table S3. List of DE Genes from D150 RNA-Seq Analyses, Related to Figure 2
Genes (205): CFI, PDE6C, LHX1, GABRR3, SPNS2, SLC16A8, THEM6, MAN1C1, TNR, ADAMTS15, EHHADH, MYOF, CDH23, CRTAC1, AEN, MMP14, ANK1, TSPAN10, ITGB4, RDH10, UBXN4, TMEM235, TRPV4, ELN, C4A, TBC1D1, PCDHB5, BAX, RRH, COL16A1, FRZB, TP53, SLC12A4, NECAB2, TENM2, COL12A1, ZNF354C, BBC3, AIFM3, ENPP2, LRATD2, SHC2, ZNF528, PMEL, GDF15, ONECUT2, FAT1, ENOSF1, IGFBP7, SMPD3, SERPING1, CDKN1A, TMEM98, A2M, PHLDA3, NTRK2, PTCHD4, ZC3HAV1, SLC29A4, MPP4, NPVF, DRAM1, IFITM2, CLDN2, TNFRSF10B, TPD52L1, CHCHD2, TRPM3, TFAP2B, PLXNB2, STAC2, NID2, FBN1, SLC16A4, TMEFF2, LSR, S1PR3, RPS27L, RNF150, MDFIC, SLC47A1, SLC7A8, PRR15, ITGA6, PLTP, KCNK1, COL8A2, SOSTDC1, COL9A2, ZNF558, PGM5, NTNG2, CLU, SNTB1, SOD3, DDB2, HSPB8, MYO7A, TPM2, SLC16A12, DRD2, LIF, LAMB1, COL23A1, ENTPD8, TNFRSF10D, ZNF717, INPP5D, CRISPLD1, PCDHGB6, RNF144B, PDPN, MOG, OPCML, TCF7, PTGDS, ACTA2, MET, SLC2A12, CFAP77, MGP, EGFLAM, EPDR1, HHATL, UGT3A2, GUCA1A, PCDHB15, HSD17B2, NQO1, LPL, PXDN, NWD1, RSPH1, TFPI2, GRM6, TMEM176B, PCDHA2, FDXR, SERPINF1, TGFBR2, IFITM3, LGALS3BP, PCDHGB4, EDA2R, CARNS1, PCDHGA3, EFEMP1, CSTF2T, STIM1, CCDC80, SOX10, RELN, TTC34, PROM1, NPFFR1, BGN, CTSD, STK24, PPFIBP2, ZNF596, C1QL1, WLS, NHERF1, TACC1, CPXM1, ARR3, KCNG4, ZMAT3, EPS8L2, PARM1, C1R, TBR1, CCNO, CMBL, TNFRSF10A, LMF1, C4B, LOXL4, MEGF11, LIPE, TRPM1, HSPG2, MFRP, SEMA3B, COLEC12, GNG12, RARRES1, PDE6H, CP, TRIM22, RRM2B, APOBEC3C, SPATA18, IL13RA1, TANC1, RPS4Y1, SLC39A12, GNG11, FAS, FOLR1, ZNF578, CST3, ONECUT3, C1S, SOX8

Column: mmc2.xlsx-discordant-Ensembl_ID
Caption: consistently upregulated and 56 were downregulated. The list of DE genes is shown in **Table S3**  Table S3. List of DE Genes from D150 RNA-Seq Analyses, Related to Figure 2
Genes (33): TTR, ABLIM3, RPH3A, FLNC, GRK1, HES6, PFKFB3, ABCA4, PFKFB4, SHISAL1, SAG, CLEC11A, RPS2, CCKBR, TRH, CLUL1, ATP1A2, RPS3A, RPL10, PDE6G, EIF4B, CC2D2A, NOTCH3, GNAT1, VEGFA, NLRP2, OPN1SW, CHPF, HSPB6, IGFBP2, PCDH15, PDE6A, RDH12

Column: mmc2.xlsx-discordant-SYMBOL
Caption: consistently upregulated and 56 were downregulated. The list of DE genes is shown in **Table S3**  Table S3. List of DE Genes from D150 RNA-Seq Analyses, Related to Figure 2
Genes (37): CHPF, CLEC11A, MT-CYB, HSPB6, TRH, RPS3A, NLRP2, GNAT1, IGFBP2, EIF4B, ABLIM3, RPS2, PDE6G, FLNC, MT-ATP6, NOTCH3, ATP1A2, OPN1SW, PDE6A, RDH12, PFKFB4, ABCA4, MT-CO3, RPL10, TTR, SAG, GRK1, CC2D2A, SHISAL1, MT-ND1, HES6, PCDH15, VEGFA, CCKBR, RPH3A, PFKFB3, CLUL1
